Paper: PMC10345460
Source: Rummagene, which extracts columns of genes from supplementary tables. Genes are given as human symbols even where the study used another organism, and not in the table's order.

Column: CTM2-13-e1330-s003.docx-0-Genes
Caption: Supporting Information  Click here for additional data file
Genes (5): CD274, ESR1, ESR2, GAPDH, IRF1
